Paper: PMC12122187 (part 1 of 3)
Source: Rummagene, which extracts columns of genes from supplementary tables. Genes are given as human symbols even where the study used another organism, and not in the table's order.

Column: MCO2-6-e70237-s002.xlsx-Table_S1-Unnamed_5
Genes (20): CFLAR, ID1, TRAF2, BAK1, EEF1A1, CEACAM5, PTGS2, TP53, NFKB2, FASLG, RAF1, RNASE1, CEBPB, BECN1, TNFRSF10B, PARP1, E2F2, DRAM1, CDH1, BAD

Column: MCO2-6-e70237-s002.xlsx-Table_S1-Unnamed_6
Genes (20): STAT3, PIK3R4, P2RX7, MYBBP1A, BIRC3, TRADD, PARG, CHAC1, FAS, E2F1, CDKN2A, CCNA2, TNFRSF10A, TP63, MAP2K1, GFAP, BID, CTNNA1, PLIN2, CDKN1B

Column: MCO2-6-e70237-s002.xlsx-Table_S1-Unnamed_7
Genes (20): PIK3C3, BAK1, CCNA1, E2F3, DDIT4, LAMP2, MAPK1, ADPRS, FADD, RIPK1, CDKN1A, TNFSF10, PLIN3, RHOA, CHMP2B, CHEK2, NLRC4, ETS1, FAS, CTSB

Column: MCO2-6-e70237-s002.xlsx-Table_S1-Unnamed_8
Genes (17): E2F2, TFDP2, BAX, HSP90AA1, FADD, CRYBA1, ELANE, CTSL, ASNS, ATG14, CCNA2, AIFM1, NLRP1, CDK2, ROCK1, HBB, CASP8

Column: MCO2-6-e70237-s002.xlsx-Table_S1-Unnamed_9
Genes (19): ROCK2, UBC, FZR1, TSC22D3, CCNA1, HSP90AA1, TP63, CFLAR, HSP90AB1, E2F1, SIK1, MIF, PRTN3, MPO, AMBRA1, GZMB, CASP10, CASP8, TFDP1

Column: MCO2-6-e70237-s002.xlsx-Table_S1-Unnamed_10
Genes (19): TP73, HSPA8, HMOX1, CASP3, RNF146, ANAPC4, E2F3, DIAPH1, CDK2, TLE5, CHMP4B, XIAP, DDIT3, CASP10, EZH2, PADI4, UBB, CFLAR, DYNLL1

Column: MCO2-6-e70237-s002.xlsx-Table_S1-Unnamed_11
Genes (20): TRADD, MAP2K3, BAX, SRF, HSPA4, MRE11, RNASE1, MEFV, JDP2, HK1, FASLG, DYNLL2, TNFRSF10D, UBA52, CAMP, E2F1, TFDP2, GSDMD, TRAF1, CDC16

Column: MCO2-6-e70237-s002.xlsx-Table_S1-Unnamed_12
Genes (19): TFDP1, TNFAIP3, EZR, CASP8, MAP2K6, GSDMD, SESN2, RAD50, LAMP1, GSDME, PPP1R13B, PRKAA1, STUB1, CDC26, AKT1, PLIN2, RPS27A, FAS, PYCARD

Column: MCO2-6-e70237-s002.xlsx-Table_S1-Unnamed_13
Genes (18): NBN, TAX1BP1, CFTR, IL1A, ANAPC1, NFKB1, SP1, MRTFA, TNFRSF10A, PLIN3, PRKAA2, CDKN2A, LAMP2, CDK6, DYNLL1, SLC1A4, TNFRSF10B, DAPK2

Column: MCO2-6-e70237-s002.xlsx-Table_S1-Unnamed_14
Genes (17): MAP1LC3B, PRKAB1, TNIK, CETN1, CHMP3, ANAPC5, CAPN1, UBC, TNFRSF10A, MTOR, KAT5, PCK2, PANX1, PRKCA, CDC37, HBB, MAPK1

Column: MCO2-6-e70237-s002.xlsx-Table_S1-Unnamed_15
Genes (18): CCNE1, PRKAB2, UBE2E1, ATG5, MAPK3, IFT88, TXN, CAPN2, RPS27A, UBC, BRMS1, MAP4K4, IRF1, TXNIP, PRKCB, GZMB, BIRC2, TNFSF10

Column: MCO2-6-e70237-s002.xlsx-Table_S1-Unnamed_16
Genes (17): ITGA5, UBB, CASP1, PRKAG2, PRKCZ, FASLG, CD14, ARL13B, ERF, VLDLR, IL1B, ATG7, SMPD1, CCNE2, UBE2C, MINK1, E2F1

Column: MCO2-6-e70237-s002.xlsx-Table_S1-Unnamed_17
Genes (16): PSTPIP1, TLR4, CTSD, PRKAG1, TNFRSF10B, UBA52, ANAPC11, ITGB1, PCNT, GPT2, CHMP2A, EP400, PIK3C3, AGO3, KDM6B, XIAP

Column: MCO2-6-e70237-s002.xlsx-Table_S1-Unnamed_18
Genes (17): TNF, RPS27A, TFEB, TINF2, MAPK3, TNFSF10, MCL1, PARK7, UBE2S, APP, PIKFYVE, PSAT1, PRKAG3, CASP1, AGO4, LY96, MAPK1

Column: MCO2-6-e70237-s002.xlsx-Table_S1-Unnamed_19
Genes (17): CDC23, TNFRSF1A, ATG101, AGO1, TRAF2, MAPK3, CEACAM6, POT1, NLRP3, BAX, LURAP1L, BMF, AURKA, CASP5, HDAC6, CFTR, TICAM2

Column: MCO2-6-e70237-s002.xlsx-Table_S1-Unnamed_20
Genes (16): NOTCH1, GSDMD, XIAP, TNRC6A, SLC7A5, ULK1, CETN1, ANAPC16, IFNB1, BCL2L11, TICAM1, TP53, TERF1, AIM2, VIM, RIPK3

Column: MCO2-6-e70237-s002.xlsx-Table_S1-Unnamed_21
Genes (16): NTRK2, CHMP7, ATG13, PACS2, AKT2, UBE2D1, HERPUD1, CFLAR, JUN, SUGT1, TERF2IP, TNRC6B, FLOT2, BIRC3, HSPA8, IFT88

Column: MCO2-6-e70237-s002.xlsx-Table_S1-Unnamed_22
Genes (16): TNRC6C, BCL2L1, IL18, FOS, RIPK1, RB1CC1, BBC3, BIRC2, ACD, MVB12A, ANAPC15, PTRH2, CSTB, ARL13B, XBP1, APPL1

Column: MCO2-6-e70237-s002.xlsx-Table_S1-Unnamed_23
Genes (16): ATF3, RPTOR, FLOT1, CARD8, BCL2, USP21, PDK4, MVB12B, CST3, CDC27, DCC, H2BC14, CASP3, TERF2, PCNT, MOV10

Column: MCO2-6-e70237-s002.xlsx-Table_S1-Unnamed_24
Genes (16): MTOR, SLC3A2, H2BC14, CHMP4C, PIK3CA, H2BC1, PARK7, CDKN2A, UBAP1, CASP9, RELA, SDCBP, SERPINB4, GSDME, USP4, ANAPC10

Column: MCO2-6-e70237-s002.xlsx-Table_S1-Unnamed_25
Genes (16): ANAPC7, HDAC6, MLST8, CBS, RPS27A, TXNIP, H2BC5, OTUD7B, H2BC1, SERPINB1, MAPK8, ZNF304, CASP3, TP53, IRF2, VPS28

Column: MCO2-6-e70237-s002.xlsx-Table_S1-Unnamed_26
Genes (15): SEPTIN4, H2BC9, PTK2, USP2, H2BC5, SMPD1, TSG101, CYCS, ANAPC2, MDM2, UNC5B, SLC38A9, VIM, ATF4, OGT

Column: MCO2-6-e70237-s002.xlsx-Table_S1-Unnamed_27
Genes (13): LAMTOR5, ZNF419, H2BC21, C1QBP, BCL2, H2BC9, UBC, CDKN1B, CHMP6, MDM4, VPS37D, CYLD, DAPK2

Column: MCO2-6-e70237-s002.xlsx-Table_S1-Unnamed_28
Genes (13): H2BC21, KLHL24, HMGB1, FADD, VPS37C, UBC, CDKN1A, CLIP3, H2BC17, LAMTOR1, DAPK3, SNAI2, YWHAE

Column: MCO2-6-e70237-s002.xlsx-Table_S1-Unnamed_29
Genes (13): UBB, CASP4, TFDP2, LAMTOR2, TRIB3, VPS37B, H2BC12L, H2BC17, SRC, DAPK1, MLKL, IKBKB, MAPK1

Column: MCO2-6-e70237-s002.xlsx-Table_S1-Unnamed_30
Genes (13): MAPK7, LAMTOR3, H2BC15, ZFP69B, CHUK, UBA52, STK11, H2BC12L, ELANE, AKT3, UNC5A, VPS37A, PDCD6IP

Column: MCO2-6-e70237-s002.xlsx-Table_S1-Unnamed_31
Genes (13): ATP6V1G2, MAP3K7, H2BC4, CHMP4A, RPS27A, H2BC15, IKBKG, CHMP4B, MAGED1, LAMTOR4, MAPK3, APAF1, UBB

Column: MCO2-6-e70237-s002.xlsx-Table_S1-Unnamed_32
Genes (11): H2BC11, RACK1, RRAGC, CHMP4C, VEGFA, PPP3CC, PELI1, H2BC4, RB1, TFDP1, RPS6KA2

Column: MCO2-6-e70237-s002.xlsx-Table_S1-Unnamed_33
Genes (11): H2BC11, CHMP4A, RPS6KA1, TLE1, H2BC3, CDK6, UBA52, SPPL2A, RRAGD, YWHAH, GDF15

Column: MCO2-6-e70237-s002.xlsx-Table_S1-Unnamed_34
Genes (10): H2BC12, CHMP7, SPPL2B, TUBE1, RPS6KA3, H2BC3, RRAGA, CDK4, TSC2, CASP9

Column: MCO2-6-e70237-s002.xlsx-Table_S1-Unnamed_35
Genes (10): SHARPIN, CHMP3, CDKN2D, H2BC13, H2BC12, YWHAQ, ANKRD13C, RRAGB, ARRDC3, JUN

Column: MCO2-6-e70237-s002.xlsx-Table_S1-Unnamed_36
Genes (10): CDKN2B, IKBKG, NMT1, H2BC26, CHMP6, RNF31, RHEB, H2BC13, FOS, CEBPG

Column: MCO2-6-e70237-s002.xlsx-Table_S1-Unnamed_37
Genes (10): MTMR14, CDKN2C, RGS4, RBCK1, UACA, CHMP2A, H2BC26, EHMT2, H2AB1, CAV1

Column: MCO2-6-e70237-s002.xlsx-Table_S1-Unnamed_38
Genes (9): MTMR3, H3-4, H2AZ2, EHMT1, OTULIN, CHMP2B, BMF, TP53, HSD17B11

Column: MCO2-6-e70237-s002.xlsx-Table_S1-Unnamed_39
Genes (6): H2AB1, MADD, AGPAT3, PMAIP1, H2AZ1, H2BC14

Column: MCO2-6-e70237-s002.xlsx-Table_S1-Unnamed_40
Genes (7): H2BC1, AKT1, MAP1LC3C, SETD1B, H2AZ2, H2AC7, MADD

Column: MCO2-6-e70237-s002.xlsx-Table_S1-Unnamed_41
Genes (7): H2BC5, H2AX, H2AZ1, TAB1, FTH1, TP53BP2, MAP1LC3A

Column: MCO2-6-e70237-s002.xlsx-Table_S1-Unnamed_42
Genes (7): GABARAPL2, H2AJ, SLC40A1, TAB2, H2BC9, CDKN2A, H2AC7

Column: MCO2-6-e70237-s002.xlsx-Table_S1-Unnamed_43
Genes (7): H2AX, APIP, TF, TAB3, H2AC20, H2BC21, GABARAPL1

Column: MCO2-6-e70237-s002.xlsx-Table_S1-Unnamed_44
Genes (7): TFRC, H2BC17, BCL2L11, MAP3K7, H2AJ, H2AC6, MAP1LC3B

Column: MCO2-6-e70237-s002.xlsx-Table_S1-Unnamed_45
Genes (7): GABARAP, NSMAF, CASP3, H2BC12L, H2AC20, FTH1, H2AC4

Column: MCO2-6-e70237-s002.xlsx-Table_S1-Unnamed_46
Genes (7): GPX4, SMPD3, H2AC18, YWHAZ, ATG7, H2BC15, H2AC6

Column: MCO2-6-e70237-s002.xlsx-Table_S1-Unnamed_47
Genes (7): SMPD2, ATG3, HSPB1, H2AC4, H2AC14, H2BC4, CASP7

Column: MCO2-6-e70237-s002.xlsx-Table_S1-Unnamed_48
Genes (7): YWHAB, H2AC18, H2BC11, ATG12, NFE2L2, H3-3A, ADAM17

Column: MCO2-6-e70237-s002.xlsx-Table_S1-Unnamed_49
Genes (7): ATG10, H2BC3, BAG4, STAT3, GPX4, H3C15, H2AC14

Column: MCO2-6-e70237-s002.xlsx-Table_S1-Unnamed_50
Genes (5): H2BC12, H4C1, AVEN, H3C1, ATG4C

Column: MCO2-6-e70237-s002.xlsx-Table_S1-Unnamed_51
Genes (5): HIRA, H2BC13, H4C1, YWHAG, ATG4D

Column: MCO2-6-e70237-s002.xlsx-Table_S1-Unnamed_52
Genes (5): BCL2L1, CDKN2A, UBN1, ATG4A, H2BC26

Column: MCO2-6-e70237-s002.xlsx-Table_S1-Unnamed_53
Genes (5): ATG4B, H3-3A, AGO3, BCL2, CABIN1

Column: MCO2-6-e70237-s002.xlsx-Table_S1-Unnamed_54
Genes (5): CYCS, H3C1, AGO4, ATG5, ASF1A

Column: MCO2-6-e70237-s002.xlsx-Table_S1-Unnamed_55
Genes (5): WDR45, SFN, HMGA1, H3C15, AGO1

Column: MCO2-6-e70237-s002.xlsx-Table_S1-Unnamed_56
Genes (5): H1-4, H2AB1, WDR45B, DIABLO, TNRC6A

Column: MCO2-6-e70237-s002.xlsx-Table_S1-Unnamed_57
Genes (5): H1-5, TFDP1, TNRC6B, H2AZ2, WIPI1

Column: MCO2-6-e70237-s002.xlsx-Table_S1-Unnamed_58
Genes (5): PPP3R1, H1-2, TNRC6C, H2AZ1, WIPI2

Column: MCO2-6-e70237-s002.xlsx-Table_S1-Unnamed_59
Genes (5): MOV10, DYNLL2, H1-3, H2AC7, ATG16L1

Column: MCO2-6-e70237-s002.xlsx-Table_S9-Table_S9_CDS_signature_genes_A_and_B
Genes (241): GKN2, BMAL2, C1QA, GJB3, CDC20, RRM2, KYNU, ANLN, PDZD2, TNFAIP6, SFTPB, ITGA9, ADAM12, LMO3, SFTPC, MAD2L1, TOP2A, CDCA5, ADH1B, FLI1, INMT, PRR15L, SLC16A1, CXCL11, GPR87, KIF15, GZMB, AURKB, GIMAP2, TMED6, CEP55, IFI16, MCM4, NEK2, NAPSA, KIF14, NUF2, DLC1, SFTA2, CCL5, HJURP, TPX2, DLGAP5, MRC1, NCAPG, WIF1, AFF3, SCN7A, DPP4, CYBB, TTK, LCP1, SELENBP1, AIM2, CENPE, NCAPH, DNALI1, NUSAP1, MFAP4, MCM2, AIF1, PLAU, MYO1F, ASPM, CCNA2, LRRK2, GBP1, AQP4, SERPINB5, CSTA, RPL39L, FOXA2, DEPDC1, FCGR3B, TMEM125, KIF20A, UHRF1, SH3BGRL2, SLC2A1, RAC2, CD48, C1QB, GBP5, MCM10, PMAIP1, GMFG, EXO1, NDNF, GIMAP7, RFC4, ITGAL, SLAMF8, PI3, CTSE, STEAP4, C7, SACK1B, DSE, TFCP2L1, UBE2T, GIMAP6, CLDN18, ABCA8, HABP2, MELK, CD274, RAP1GAP, PYCARD, HCK, CDC6, TCF21, HSD17B6, STEAP1, GPR65, KIF23, OIP5, VSIG4, GIMAP1, FMO2, RAD51AP1, UNC13B, MTFR2, CDCA2, PRC1, IL20RB, CENPK, CDC45, PGC, FOXM1, CDKL2, FMO5, TYMS, CXCL10, TSPAN8, UBE2S, ABI3BP, KIF2C, CD52, CRTAM, GIMAP4, HPGDS, PTGER4, BUB1, CTSC, MCEMP1, GINS1, CCNB1, ADGRE5, S100A2, BRIP1, APOBEC3G, MNDA, CDKN3, CDCA3, C5, CENPF, KRT6A, TDO2, CD163, C1QC, SCGB3A2, GJB2, ADGRD1, FOSL1, CPB2, LIMCH1, PLA2G1B, KIT, TOX3, SUSD2, ROBO2, TMEM163, SHE, RACGAP1, IL1R2, PRDM16, TLR8, MKI67, MTURN, FANCI, TRIP13, ITGA8, GIMAP8, E2F7, STIL, HMMR, APOH, KNL1, AOC3, RCSD1, NDC80, COL4A3, CENPW, SLCO2B1, ARFGEF3, SCGB1A1, CCNB2, PEBP4, TK1, SPAG5, FCER1A, NKG7, CAPN8, CARD16, KRT5, LPL, S100A9, BUB1B, TAP1, S100A7, P2RY13, PTTG1, BIRC5, TM6SF1, ZBED2, EZH2, IL1RN, SPC25, ZWINT, PIGR, CACNA2D2, DEPDC1B, CD300LF, CYP4B1, CHRDL1, CCL4, CSF2RB, TMPRSS2, COL11A1, ADGRF5, CCL8, KIF4A, ADAMTS8, CDCA8, SORBS2, UBE2C, MAMDC2, TFAP2A, MS4A7, KRT6B, RPS6KA2

Column: MCO2-6-e70237-s002.xlsx-Table_S14-Table_S14_Differentially_expressed_genes_between_LUAD_subgroups_from_the_LuMMD_and_TCGA_cohorts
Genes (486): APOH, ATOH8, EGLN3, MALL, DNALI1, ECT2, AURKB, GREM1, SFTPD, ATP8A1, SELENBP1, AOC3, COL21A1, SLC4A4, TYMS, SORBS2, MTHFD2, ZWINT, TWIST1, NOSTRIN, CENPM, C4BPA, CKAP2, COL1A1, FHL5, TMEM125, PMAIP1, CDO1, TROAP, DLC1, CGNL1, DEPDC1, EFEMP1, ADRB2, PRAME, AGER, KIF18A, ITGA8, FHL1, E2F8, BRIP1, CPB2, HGF, BIRC5, KRT14, PDZD2, CLDN18, ENPP5, COL11A1, PCLAF, ACKR1, RRM2, FMO5, MMP1, NAPSA, SCGB3A1, CXCL9, GDF15, CIMIP1, GLB1L3, HILPDA, PTHLH, ZNF367, MELK, IGF2BP3, ADAMTS8, CLIC6, COL4A4, NPNT, FBLN5, SPRR1B, LMO3, HOXA1, SLC6A8, COXFA4L3, CENPF, ZBTB16, FBP1, ATP1A2, HABP2, MKI67, GKN2, ARHGAP6, HMMR, FOSB, PRR15L, FANCI, SLC60A1, KIF2C, UCHL1, GINS1, TIMELESS, MCM2, PLA2G1B, CCNB1, MAGEA12, ZNF385B, SERPINB5, MND1, DMBT1, CCDC34, ADGRD1, OCLN, NKX2-1, AQP1, CDC6, TMEM100, CDC25C, SULF1, CXCL17, FMO2, RMI2, PIMREG, AKR1B10, ASF1B, PARM1, C1orf116, SCN7A, ELN, RAD51, ADIRF, ABCC6, PRDM16, FAM13C, SCN4B, SFTA2, PID1, IL6R, CDC45, FRZB, ATP13A4, KIF18B, MGP, CD207, CENPW, TCF21, AZGP1, CCNE1, RGN, STIL, PIGR, BCHE, RAD54L, HPGD, ATP11A, PNMA2, ADAMTSL3, TPX2, AQP4, ICAM4, MAD2L1, CDT1, MCM10, HMCN1, TSPAN8, MYH11, IL20RB, CYP2B6, DRAM1, SLC26A9, GNG4, CCNB2, ADAM12, EIF4EBP1, ANGPT1, CDC7, CXCL10, PFN2, CHIT1, DEPDC1B, SKP2, ESYT3, GUCY1A2, ALPL, HSD17B6, AGR3, DPP4, ADGRF5, CLIC5, GINS4, HOPX, FAM81B, FAM107A, CENPN, TNS1, C16orf89, RAD51AP1, PEBP4, FOXM1, CXCL11, ABI3BP, CYBRD1, STEAP1, PI3, CLU, AQP3, CAB39L, DLGAP5, PTGDS, CAPN8, TOP2A, SYNE1, MAMDC2, ADRB1, POLQ, ADAMDEC1, KCNJ15, RFC4, SLC16A4, ATAD2, ITGA9, COL14A1, SCARA5, CTHRC1, PBK, KIF23, CEP55, CTSE, ABCA3, VSIG2, AURKA, RBMS3, RPL39L, TFAP2A, CLIC3, MMP9, CDKN3, NCAPG2, NEIL3, PPP1R14A, MCM4, GPX2, RRAD, IL33, MCM6, ECRG4, SPAG5, CFD, DDIAS, SLC44A4, TYRP1, CENPE, ELOVL6, ANKRD29, CFAP95, S100A2, SUSD2, BMAL2, CACNA2D2, KRT6A, GGTLC1, PKP2, LYPD3, SCGB2A1, KRT6B, ID4, FLRT3, RGS13, RERG, CXCL8, SACK1B, HPGDS, TMEM108, NDNF, LPL, ABCA8, KIF15, SCNN1B, GPD1L, GGH, WDHD1, CDKL2, TMPRSS2, SLC7A5, MCEMP1, SGO2, GPR87, E2F7, TSPAN7, KNL1, MUC1, OIP5, APOBEC3B, TNNC1, S100A7, EZH2, BUB1B, ASPM, CKAP2L, CHIA, GPX3, SNTN, CDCA3, NCAPG, KNSTRN, CTSV, NUSAP1, TTK, CTSH, HELLS, GJB2, TMEM158, NUF2, GJB6, ADH1B, ETV1, ACSM3, MTFR2, PLAC9, DTL, FABP4, PLK4, MFAP4, KIF20A, ACADSB, CENPH, ANLN, PSAT1, SCGB1A1, CRYM, CCNE2, IL1R2, ALKAL2, SCGB3A2, CEACAM6, FCER1A, MACROD2, SFRP2, NR3C2, PON3, HLF, SHCBP1, GZMB, FRY, BRCA1, PI15, COL4A3, PLOD2, AFF3, MELTF, FOXA2, CAVIN2, HJURP, SLPI, TMEM163, SCTR, RACGAP1, EPHA3, MEOX2, TPSB2, FOXQ1, SLC39A8, RPS6KA2, NMU, DBF4, CCNA2, SHE, COLEC12, CENPI, FAT4, C7, NDC80, CX3CR1, MS4A2, CDC25A, RCAN2, EMCN, SERPIND1, SFTPC, TPPP3, SFTPB, GCLC, SHC3, ZIC2, GPM6A, PTPN13, PARPBP, PGM5, TDO2, SLC16A1, OGN, LY6K, POLE2, SMC2, SPINK5, HMGA1, TRIP13, SLC46A2, PDK4, HLA-DQB2, SPATA18, FBXO5, CHRDL1, CDCA2, BUB1, CIP2A, HOXD1, MMP12, SLC15A2, BLM, SCG5, GLDN, MYBL2, TRIM59, HMGA2, AHCYL2, CPM, DUOX1, SACK1D, SPC25, VEPH1, LRRC31, MSLN, EXO1, ORC6, CYP4X1, SPOCK1, LMNB1, CDCA8, GINS2, RNASEH2A, BTNL9, CKS2, CDCA7, WIF1, KIF11, COL6A6, CHEK1, SLC34A2, ALOX15B, LRRK2, NEDD9, GDF10, ROBO2, INMT, PTPRB, MAOA, PENK, LIMCH1, AUNIP, LOXL2, STEAP4, MLLT11, UBE2T, SLC2A1, RNASE4, CDK1, UBE2C, CYP4B1, KRT16, IRX2, FOS, CXCL13, PLLP, CDC20, C9orf152, TK1, PRC1, MAOB, DSP, PTTG1, PLEKHH2, IQGAP3, MLPH, KIF14, MAGEA6, UHRF1, CAPN3, AK4, CENPU, KIF4A, NEK2, PGC, CENPK, TPSAB1, PLPPR1, UBE2S, ESPL1, RAP1GAP, DIRAS3, CDCA5, DSCC1, NCAPH, FEN1, SNX30, CPA3

Column: MCO2-6-e70237-s002.xlsx-Table_S14-Unnamed_11
Genes (481): ANKRD29, ZNF750, ANLN, EIF4EBP1, EZH2, TESMIN, DTL, ZWINT, TACC3, CDCA5, DEPDC1, ELOVL6, MAOA, SORBS2, ST3GAL5, CTSG, SFTPC, UBE2C, IRX3, HILPDA, C16orf89, PLLP, AURKB, BTNL9, ACSM3, NKX2-1, YBX2, MFSD2A, CIMAP3, COL3A1, ITGA9, PRC1, PARM1, CAPN8, KLF15, IRX2, NDNF, SELENBP1, MKI67, KNTC1, FBXO32, BUB1, PRR11, TPPP3, MALL, KIF2C, PKMYT1, CD207, FMO5, NOSTRIN, GJB2, CENPF, SULF1, GNG4, PHYHD1, TRIP13, GINS1, SCNN1B, NEDD9, DSCC1, NEIL3, GSTA1, NCAPG2, TOP2A, BTG2, MND1, TNNT1, EPHX1, RAP1GAP, HLF, GINS2, MTFR2, ADH1B, PLXNA2, ECT2, KIF14, MAPK10, LOXL2, TMPRSS11E, CDK1, F11, IL33, PIGR, PRAME, LGI3, IQGAP3, AGR3, STEAP4, EME1, ALDH3A1, PRSS12, PLK4, CD1A, SCGB3A1, PGC, PLPP4, DUSP1, HNF1B, ERN2, KIF4A, RAD51AP1, CCL20, DLGAP5, SFTPD, ASF1B, B4GALNT4, NDC80, FXYD1, ACKR1, SPP1, NCAPH, RECQL4, C3, ADIRF, SCGB1A1, LMO3, SCN7A, KIF23, MLPH, CKS2, NCAPG, KPNA2, CRTAC1, PFKP, CENPU, C4BPA, PBK, AQP5, FOLR1, MFAP4, FAM111B, CA4, A2M, CENPI, CRYM, GDF10, B3GNT8, ARHGAP11A, CAVIN2, SLC26A9, CEBPA, KIF20A, AK1, HELLS, PLA2G1B, SHCBP1, THBS2, HMGA1, PAEP, PTGDS, ESYT3, CLIC3, SKA3, GKN2, NPC2, CENPN, SCGB3A2, FHL1, ABCA8, BPIFA1, SAPCD2, TNNC1, POLE2, GGTLC1, VCAN, CEP55, ENTREP1, MCM10, FOS, PPP1R1B, MS4A8, GPR87, LY6K, TBX4, AGER, COL12A1, PLOD2, CHIA, HJURP, CYP4X1, SACK1D, ITIH5, HP, CXCL10, MCM6, PCSK2, ELN, TMEM132A, GJB1, CXCL8, CPA3, CLU, ORC1, RHOV, AOC3, CRY2, DMBT1, MELTF, LRRC36, PSAT1, MELK, TCF21, TSPAN7, SPC24, FKBP10, RFC4, CLDN18, COL1A1, CENPK, FEN1, EXO1, SPATA18, CDCA8, ADGRD1, CHI3L2, CYBRD1, MMP12, DSP, GPRC5C, DRAM1, AHCYL2, SKA1, HABP2, TMT1A, PRR15L, CDCA3, SLC7A5, PHACTR1, CLIC5, BUB1B, MYEOV, LRRK2, CKS1B, MMP28, MUC1, CACNA2D2, KCNQ1, TK1, MS4A15, CDC25C, ANGPTL4, TTK, FBLN5, LYPD3, ROS1, CDT1, CCNA2, EGLN3, FABP4, MCM2, FOSB, STMN1, AQP4, BMAL2, ZNF385B, NUF2, CPAMD8, ATP13A4, CLSPN, SERPIND1, NUSAP1, ORM1, CKAP2L, SACK1A, TMEM163, CCNB1, MYH11, ABCA3, TMPRSS2, MCM4, WIF1, E2F1, NAPSA, PLA2G4F, GPC3, SCTR, PTTG1, ATAD2, PTPN13, DOK4, GGT6, PCLAF, WDHD1, MSLN, SLC22A3, PEBP4, UCHL1, ARHGEF39, GZMB, ORC6, DUOX1, CTHRC1, HIGD1B, LMNB1, CES1, SFRP2, CAPN3, GREM1, ADM, CDHR3, BRCA1, MTHFD2, CTSH, TUBB3, PFN2, DLC1, LPL, CTSE, FLRT3, SPOCK1, SELENOP, ALOX15B, RHOBTB2, GTSE1, MAGEA6, ADGRF4, MAMDC2, MMP1, PITX1, HSPB6, SPHK1, CCNB2, SLC44A4, NAMPT, CENPM, ALPL, DAPK2, STEAP1, RPL39L, TUBB2B, HBB, CCL17, APOBEC3B, OIP5, LAMP3, CENPA, RASGRF1, PRG4, HSD17B6, P2RY6, ESPL1, TPSAB1, SHE, DES, KCNJ15, CTSV, TNXB, APOD, ATP8A1, HMGA2, BIRC5, FOXA2, FAM107A, PRDM16, SLPI, C9orf152, SLC46A2, CDC45, C1orf116, CAPN9, SGO1, ERO1A, CD1C, HOXD1, VSIG2, CDC6, AADAC, AQP1, PDZD2, COL11A1, FCER1A, TMEM100, CXCL17, IGF2BP3, MACROD2, STC1, TPPP, TROAP, MMP11, RAD54L, CENPW, AURKA, CPB2, C7, VEPH1, HMMR, DEPDC1B, FGFR3, SLC34A2, SUSD2, SFTPB, CDC20, NEK2, ABCC6, CYB5A, SCGB2A1, P3H2, UBE2S, UHRF1, SLC16A11, ADGRF5, COXFA4L3, POSTN, GAL, SNTN, AQP3, RFTN1, CITED2, AK4, CDCA2, ADAMTS8, FANCI, TMEM125, TCEA3, MAD2L1, MYBL2, FOSL1, ABI3BP, CYP24A1, SLC16A4, KIF11, FMO2, GGH, INMT, SOSTDC1, RRM2, CDKN3, KIF15, PMAIP1, BNIPL, SYBU, POC1A, SFTA2, ROBO2, MMP9, SLC2A1, CCNE1, PARPBP, HAS3, ATOH8, PLAU, IGFBP3, VIPR1, ZBTB16, DUOXA1, CHEK1, NPNT, COCH, PIMREG, PLK1, FGB, SPARCL1, KIFC1, UBE2T, QPCT, TPX2, ADAM12, CD1E, CHRDL1, ASPM, FOXM1, SPINK5, GALNT14, ACSL5, SLC1A7, SPAG5, HOPX, SPC25, SHH, CCNE2, MGP, TYMS, RACGAP1, MAOB, CDKL2, HPGD, RAD51, CYP4B1, NFIX, CLDN2, RNASE1

Column: MCO2-6-e70237-s002.xlsx-Table_S14-Unnamed_22
Genes (412): LIN7A, KLF4, RGS17, KIF26B, MMP11, TCN1, ECSCR, FIBIN, PCOLCE2, UPK3B, THBD, PPARG, TMT1B, ITGA8, ENTREP1, CES1, CA4, ANLN, RMI2, GJB2, TFF1, PDK4, ABCA3, PGM2L1, ABCA8, MYH11, FCN3, TMTC1, PCDH9, OGN, STXBP6, BUB1B, CDKN3, TIE1, BMP2, KRT6A, LIFR, PALMD, FGB, PPP1R14A, ADGRL2, TMEM178A, BPIFA1, PHLDB2, ANOS1, MAP7D2, CDC20, SRPX2, WASF3, NUF2, CRTAC1, SLC46A2, SACK1A, MAGEA6, CDO1, CXCR2, CAV1, FBXO32, SYNM, TCEAL2, ST6GALNAC5, GNG11, INMT, SLIT2, SLC44A5, FGL1, MFAP4, CLIC3, SLC39A8, SEMA6D, ANKRD29, NQO1, CYP4B1, DLC1, TPPP3, FAP, DLGAP5, EFNA4, TTK, EFEMP1, SERTM1, GDF10, SOSTDC1, FAM107A, KRT4, GCNT3, TUBB2B, ADAMTSL3, ABI3BP, CCM2L, LPL, SOCS2, PLEKHH2, MUC20, GPX3, AQP1, NRN1, DUOX1, LYVE1, PROM2, LGR4, CD24, NPNT, KDELR3, CAV2, FRAS1, PROK2, CLIC5, FRY, NMU, PDE5A, CTHRC1, FHL1, TEK, MSR1, WIF1, CYP24A1, ACKR1, DSP, HYAL1, EMP2, HPGD, KIF11, SRPX, MS4A7, P3H2, GRK5, SCGB3A2, SH3GL3, SIX1, PAEP, TOX3, CDH19, SRD5A1, UGT8, MMRN1, VWF, SCARA5, AGER, PLAC8, MYCT1, TOX2, SPOCK2, S100A12, GATA6, AQP4, CX3CR1, MAMDC2, CRYAB, ADGRD1, CYYR1, PLAC9, NCAPG, KIF20A, BTNL9, FGFBP2, AOX1, CAMK2N1, PPBP, SUSD2, HMGB3, LIMCH1, NEK2, SCEL, NUSAP1, GIMAP6, ZNF385B, ACKR4, REEP1, PGC, COL1A1, SLC6A4, IL33, NR4A3, ID4, AURKA, LGSN, CT83, FEZ1, PCP4, UBE2T, SNTN, BCHE, PLA2G1B, ADARB1, ADAMTS1, DEPDC1, VSIG4, CCNB1, IGF2BP3, MMP12, RBP4, ATP10B, ALOX5, ARHGEF26, TMEM100, PTPRB, PLCB4, ERG, KCNN4, VIPR1, GPM6A, ZBED2, SLC2A1, SLPI, MELK, PID1, EDN1, KIF4A, GRIA1, CDKN2B, GPM6B, CCBE1, DACH1, CENPU, FERMT1, S100A10, GFRA3, PIP5K1B, AFF3, FNDC1, RGS13, GPC3, MMP13, SEMA6A, CXCL13, AOC1, GREM1, MMP1, GKN2, HS6ST2, ADIRF, KIF2C, XDH, PSAT1, SULF1, ADRB1, ZWINT, RTN1, CPB2, CEACAM5, UHRF1, UBE2C, CEP55, TGFBR3, FOSB, GLDN, RASIP1, ZBTB16, CDH5, BIRC5, C5AR1, TOP2A, DNASE1L3, AOC3, CHRDL1, ROBO4, TMPRSS4, GUCY1A2, CA2, ASPM, SCG5, FXYD6, ADAMTS8, TCF21, CP, S100A2, IGSF10, BUB1, CXCL14, FA2H, HIGD1B, DKK2, CLDN5, MARCO, THBS2, PBK, RTKN2, VEPH1, SFTPC, HORMAD1, STX11, GIMAP8, HMMR, NCKAP5, FUT2, SCGB1A1, ADAM12, FOXF1, GPIHBP1, COL6A6, CXCL3, SGCG, MMP9, GINS1, SLC7A11, HSD17B6, LRRK2, RRM2, MCEMP1, CDCA7, PTPN21, HCAR3, HMGA2, DNAJC12, PDZD2, SLC1A1, FLRT3, SFTPD, CLDN11, CFD, TNNC1, CD36, LRRC15, MME, ADAMDEC1, ANKRD22, COXFA4L3, FCN1, OCIAD2, SOX7, NEBL, PHACTR1, ARHGAP6, SELE, MDK, MMRN2, ANGPT1, GPX2, ADH1B, CXCL2, KISS1R, TFAP2A, C7, IL6, KANK3, HBEGF, RAI2, EDNRB, NDC80, HHIP, ALDH1A1, OLR1, ACADL, GOLM1, AKR1B10, SCN4B, SMAD9, LAMP3, MT1M, ADAM28, RAMP3, COMP, ASPA, CEACAM1, CLDN10, ST6GALNAC1, CST1, COL10A1, SPAG4, AGTR1, C2CD4A, KRT80, ACVRL1, FMO2, FAM13C, E2F8, CEBPD, LDB2, TPX2, NR4A2, FABP4, SVEP1, SOX17, EMCN, COL4A3, TSPAN7, HSPB8, NTRK2, SEMA3G, PEBP4, SCN7A, CCNB2, ADTRP, MNDA, SPINK1, COL11A1, NOSTRIN, PGM5, UCHL1, TPPP, CPA3, ANXA3, AKAP12, GPT2, FHL5, CENPF, CRABP2, JAM2, GHR, ADRB2, MAD2L1, GPR87, KCNT2, LRRN3, MAOB, KRT15, CACNA2D2, SSTR1, CDH3, MCOLN3, CLDN18

Column: MCO2-6-e70237-s002.xlsx-Table_S16-Table_S16_Published_experimental_results_of_the_LUAD_CDSI_core_genes
Genes (10): KIF11, AURKA, RRM2, BIRC5, NCAPG, CDC20, TOP2A, BUB1B, NUF2, NDC80

Column: MCO2-6-e70237-s002.xlsx-Table_S18-Table_S18_The_Spearman_correlation_of_the_expression_of_CDSI-DEGs_and_the_drug_response_data_of_GDSC2_in_cancer_cell_lines
Genes (87): ARHGAP11A, NUF2, CCNA2, SPC25, MCM4, FANCI, CDC20, MND1, SACK1D, RAD51, PTTG1, NDC80, AURKB, TOP2A, SPC24, CKAP2L, CDCA5, BUB1, CENPA, RACGAP1, RAD54L, UBE2T, KIF2C, MELK, ASF1B, ASPM, CDK1, TACC3, MKI67, UBE2C, NCAPG, CDCA8, GTSE1, KIF11, E2F1, SKA3, TTK, CDKN3, C3, DTL, CENPN, MYBL2, CDC6, TYMS, TROAP, KIF23, ORC1, CDC45, CCNB1, SKA1, PBK, CDT1, PTGDS, OIP5, DEPDC1B, DLGAP5, MCM10, ORC6, PLK1, FOXM1, KIFC1, LMNB1, KIF20A, MAD2L1, ECT2, KIF15, CKS2, KIF4A, EXO1, HJURP, NUSAP1, BIRC5, CHEK1, CEP55, ANLN, MCM2, CDCA2, NEK2, ZWINT, CDCA7, GINS1, TPX2, CLU, AURKA, CENPF, NCAPH, PRC1

Column: MCO2-6-e70237-s002.xlsx-Table_S21-Unnamed_6
Genes (142): UBE2L3, CD70, CD22, ACKR1, CLDN3, ADAM28, ADRM1, ACTA2, TIMP1, DDIT4, ACP5, NR4A3, FGFR3, FGG, NKD1, AIF1, CXCL1, CD5L, GZMK, IL3RA, DNA2, B3GAT1, CD8A, PRODH, AICDA, IL10, SLCO2A1, VEGFA, PDCD1, CXCL8, STK39, NUSAP1, CD28, IGFBP4, ASB2, CCNH, GIPR, COL1A1, CD19, ALK, FOXP3, FN1, ACAP1, CYP27A1, NOS2, ABI2, EMP1, IER3, IGFBP5, TBCD, TNXB, CDH5, CHI3L1, AXL, ALKBH2, SNAI1, MKI67, EXO1, CD93, ABCD1, ITM2A, HSD11B1, EFNB3, ACTN4, TIGIT, CBX6, MMP11, MMRN1, HLA-DRA, BLM, CD96, IL4, ALDH1A1, DUSP4, CD274, CD40, ADAMTS3, CCL21, DOCK9, CTHRC1, SLC7A6, GLDC, IFNG, RUNX3, NKG7, AKT3, CCR2, ABHD3, HRH1, DNAJB1, NOS3, FEZ1, DAB2, TACSTD2, ARPC1B, ABCC4, THBS1, B2M, H2AC11, FLT1, MT1X, CCL3L1, IL2RA, CA9, TNF, MDM2, AIM2, CCL17, MPO, APOD, ALDH1L2, FOXF1, ADIRF, IL17A, ATM, DPT, BANK1, ADORA2B, CXCL9, IL17RA, CSF2, ABL1, CREB5, ZNF469, TBX21, HLA-A, CCL2, ACADM, IDO1, SCML2, DHFR, ADGRF5, ASGR2, CFD, BTN2A2, COL7A1, BLVRB, ABI3BP, HSPG2, LAMP3, GTF3C1, ABAT
